Paper: PMC7819563
Gene lists read by software from the paper's tables and supplementary files (Rummagene). Names were converted to human gene symbols, whatever the organism studied; row order is not kept.

Column: CAC2-41-16.nxml--Metabolic_enzyme
Caption: (aerobic glycolysis) indicates that tumor cells prefer high‐activity glycolysis to meet their survival demands [**1**]  The functions of specific metabolic enzymes in cancer progressionPFKFB4TRIM11PHGDHPCK2HMGCLPCK1PFKFB3Plk1G6PDASNase1UGDHGAPDHPP1HMOX1CKBGLUD1GPT2HK2Cdc25AIDH1 mutantPKM2Methyltransferase nicotinamide N‐methyltransferasePDK2KDM8CADLDHAPDK1PRMT5OXCT1TKTP5C synthase and P5C reductase 1Cytochrome c oxidaseSDHPP2ACRLsIDOLDH
Genes (26): CAD, CKB, G6PD, GAPDH, GLUD1, GPT2, HK2, HMGCL, HMOX1, IDO1, KDM8, LDHA, OXCT1, PCK1, PCK2, PDK1, PDK2, PFKFB3, PFKFB4, PHGDH, PKM, PRMT5, PTPA, TKT, TRIM11, UGDH
